Paper: PMC12446996 (part 2 of 3)
Gene lists read by software from the paper's tables and supplementary files (Rummagene). Names were converted to human gene symbols, whatever the organism studied; row order is not kept.

Column: PHY2-13-e70571-s003.xlsx-B-Unnamed_0; PHY2-13-e70571-s003.xlsx-B-ID
Genes (993): MAP3K11, TAP1, MCM7, NPHP3, PLXNB1, CELF1, CENPP, SLC7A1, NFIX, EIF4E2, SETX, MLEC, CLASRP, PLXNA1, PIGN, FBXW11, ITPR3, KCTD17, KCTD11, PPP4R3A, ESPN, DROSHA, LRCH1, APEX1, UHRF2, PHRF1, TCEAL9, TAF7, SCAF11, PAFAH1B2, SEMA4D, USP7, NEMF, CCT7, MAN2B1, PPP1R15B, LSM8, PHPT1, FGD6, L3MBTL4, FBXO45, SUN1, SRSF7, SSBP3, DNMT1, NONO, RBBP7, MXD4, SIPA1L3, CBX5, CD46, PTPRZ1, TP73, TNKS, KCTD15, UQCC1, PRRC2B, TLCD3A, AGO4, PCM1, KHSRP, STX16, CEACAM19, ARPP19, PPP4R2, GATAD2A, FGFR2, ENAH, TNPO2, TET2, VPS26B, H2BC13, MOB3B, SLC16A6, PMEL, CBFB, PTK7, INTS3, NOP53, RASD1, AGAP3, TRPM4, CLIP4, C12orf75, KLF10, ENGASE, ESD, DDX6, BCL2L2, COMMD6, CAPRIN1, ATP2B4, YEATS2, AZIN1, FAABTP, ACBD6, UBA2, TMX1, ADGRF4, SMARCA5, CYP3A5, PLCG1, COLGALT1, ARL17A, DLG5, CHP2, ATG16L2, RC3H1, RILPL1, TRAK1, DDX23, NUDT3, MORF4L2, PRMT2, IRX4, KAT7, PIP4K2B, TRIR, ABCG1, TNRC6B, RMDN1, C1orf52, MED13L, NBDY, FZD6, CALCOCO2, DHX30, PSMG2, GRHPR, CNOT8, DOCK9, TBL1XR1, ATG12, RNF168, PRKAA1, BLOC1S6, AGO1, STRN3, AKAP1, TAF15, NUMB, RSL1D1, H4C8, SLC38A2, FAM89B, KDM1A, MIER1, RAB21, SRRM2, ZDHHC3, ZHX1, SET, TMEM214, MGME1, MUS81, RNPC3, HNRNPF, GCN1, AFMID, GGNBP2, TP63, NUCLEOLIN, INTS4, DHX15, MOXD1, ZNF428, NEO1, PLPPR2, TRIM4, SMARCD2, CLN6, ANKRD17, GOLGA7B, USP32, SNRPD1, ARL4A, PPFIBP1, CUTA, ALG13, VANGL2, ARID1A, NRBP2, CYP26B1, ARIH1, POM121, FAM135A, FGF11, RBM5, METTL3, AHCYL2, PITPNB, MTFR1L, H2AC13, EPN2, EXOSC7, EIF3G, EDC3, EIF3D, SUPT6H, LAMB1, H3C11, EML3, SMARCAD1, BTG3, FBXO42, MAML3, ZNF394, ELP2, SPG11, MBD6, ANKLE2, PIDD1, NSD1, PCMTD2, M6PR, MED15, XRN2, HNRNPUL2, LRP4, RALGPS2, INTS11, JAG2, PRNP, RBM26, CELSR2, DAZAP1, EML4, VGLL4, LAPTM4B, SAFB, GADD45GIP1, RABEP2, LTF, PRR13, NDUFS2, SMPD1, ORMDL1, ANAPC5, IRF3, ZNF800, DCAF16, RBM14, MAPKAPK5, IFI27L2, CIZ1, TRA2A, ZNF561, GBF1, CCDC85B, IRX3, BTBD3, ZGPAT, ITPRID2, CASC3, SHF, DLX3, YY1AP1, GPSM2, CD47, NFIL3, ITGB1BP1, USP34, TRAPPC6B, PLEKHG5, NISCH, MAPK8IP3, GOLGB1, H4C2, SLC49A3, GTPBP6, RNF4, PAFAH1B1, METTL8, TCERG1, TNFAIP8, COL27A1, MARK3, SENP6, TTC17, SYNGR2, RBM25, RTL10, SETD1B, UBA3, TMEM168, PDS5A, H2BC15, KLHL18, NDUFV3, PRPF19, ACTR1B, NMRAL1, HAUS4, NBR1, WBP1L, CCT3, KMT2B, BPTF, TCF12, DLG2, TP53, GTF2I, SAP30BP, SESN3, SFI1, SEC63, FOXP4, IFT80, MAPKBP1, GATAD2B, DDX42, GPRIN2, BIRC2, NEK9, PGK1, IGBP1, CFLAR, H2AC11, VTI1A, TTLL3, SMARCC1, EXOC3, ATAD2B, ATXN7L3B, AFF1, RAB14, VPS45, SMARCA2, CDC123, MT1G, HNRNPH3, OGA, FAM204A, RBM12, SAT2, FBXO44, MTERF4, PCNX2, TRAPPC12, BTBD7, DDX41, HCFC1, STX7, TRAF7, CHTOP, PTPN14, PRKCSH, DDX21, DHPS, AKT2, ESYT2, CLDND1, ZNF740, SUPT16H, TPP2, MARCKS, ARID5B, PLK2, CAV2, UBTD1, NLRX1, KHDC4, BNC2, PFKL, CHURC1, CNIH1, PHF10, H2BC17, QRICH1, SEMA5A, LDB1, LPAR3, AGA, USP36, HNRNPA3, PABPC1L, H4C6, RBM28, RUVBL2, ZNF217, STAU2, OSBP, HPS4, ARHGEF37, BAP1, RNF185, COL4A5, TIAL1, PDCD6, TOP2A, SRSF4, UBA52, PRPF8, UBE3C, PKD1, UBTF, IK, BBOX1, DCTD, ZFC3H1, SOX4, CHKB, TRAP1, PPP3R1, HIF1AN, AGAP9, FUBP1, IL17RE, OSBPL8, ACSS1, SMG1, FXR1, MYO19, RASA2, RHOT2, CDK4, PAPSS1, SAP18, ZMIZ2, AKAP11, EXT1, RASAL2, ARFGAP1, SULT1E1, CCT5, CES4A, MTA1, PHC3, DPP7, HUWE1, FKBP3, SLC10A3, INTS7, MAN2C1, POLM, MCM3AP, CCND2, BCL7C, ITGA2, PCSK6, UFC1, XPO6, PPAN, MGST2, EGFR, PRP4K, BRD3, SPIN1, COL7A1, DGCR8, KPNB1, CIAO1, NME3, SPPL3, KAT6A, HELLS, FBF1, MAST3, POLR2H, MLLT10, PRRC1, KDM6B, CDC42SE2, MAP3K1, H2BC3, ATF7, PPP3CB, KATNB1, HNRNPDL, RIC3, SMARCC2, EP300, LSM14A, LUC7L2, PDCD11, H3C4, CBR4, FMO2, ZNF207, BAZ1B, CPNE3, PRPF40A, NOL3, PRDX6, ANKRD13A, ARHGAP35, SLC35E2B, STK25, ASH1L, MBTPS1, ROCK1, TMX4, MARCHF7, PSMF1, PPP6R2, SP3, PMS2, ILF3, PAN3, MACF1, CEBPG, BOC, CCT8, APH1A, URI1, CLASP2, MYOF, H2BC5, STX4, INTS1, H4C5, TNFRSF25, ERP29, LARS1, SYNE2, SFT2D2, H3C8, RNF123, PLPP2, GPNMB, UBR2, DENND6A, TPBG, MST1, TERF2IP, UBE2E3, WDTC1, ZNF280D, ZNF451, SHTN1, TRPM1, H4C4, EIF2B1, YTHDC1, ARID4A, PRKX, SLC49A4, PHGDH, ATF4, RNPS1, MAN2A1, ZSWIM8, ARID1B, ATG4B, PAXBP1, PLPP1, ZNF586, YTHDF2, PLXDC2, SNX1, RING1, WDR82, GAK, ZZEF1, EZH2, UBP1, DYNC1H1, GLI3, SEPTIN10, TM2D1, CCDC57, THBD, ELF2, ST3GAL6, NOP58, PSPC1, STK11, STT3A, PTN, ADNP, AXIN2, CPSF1, UBR4, CHD4, ARHGEF7, HLA-DQB2, GSS, EXOC4, WDR11, EHBP1, NUP42, HERC2, BRD4, H2AC8, SF3B3, ZFP91, IQGAP1, DNAJC8, VAMP2, ULK2, OXA1L, RAB9A, GNA11, XPO1, CEBPZ, CGN, DIAPH2, ZDHHC16, TBCB, ZMIZ1, ARL2BP, SETD5, UBE2I, FNBP4, PRRC2A, PML, NSD3, CENPB, KXD1, CDCA7, DDX39B, KMT2D, PWWP3A, ZC3H14, BRWD1, NSMF, IMPDH2, ANP32A, EIF4B, CYB561A3, INO80B, DCAF5, PHIP, APPL2, SNAI2, SNF8, H2AC21, CHD2, SLC38A10, DCAF8, TFAP2A, MATR3, DIDO1, PPP2R3B, SAFB2, ZNF219, TET3, SH2B1, PNRC2, H2BC14, MEAF6, KMT2E, PHETA1, NCOR1, HGSNAT, TMEM43, DENND4C, EEF2K, BUD23, MFHAS1, ARHGEF12, MSL1, AHR, NPEPL1, LTBR, TANC1, CAND1, BRD2, OGFRL1, PTMA, PLEKHF2, TBC1D4, NXF1, CNOT1, TOP2B, PURB, SAMD1, DDX56, SMARCA4, TMEM179B, TELO2, INTS10, C21orf91, TBC1D22A, PLEKHG3, POLR2B, PIGL, ZNF638, PLCD1, CYREN, GNAI1, NUFIP2, WAC, TCEAL8, CGGBP1, CGNL1, PNKP, H4C9, ZMYM2, HNRNPD, CHMP2A, ZNF507, CSE1L, VPS13B, ATXN10, ADD1, STAG1, SCAPER, GLYR1, N4BP2L2, CPSF6, MAVS, RTF2, CPNE1, AGGF1, CHD9, CDK12, CHMP3, MST1R, SMAD5, YAP1, NSUN4, GDI2, HDAC3, PBRM1, PNPLA7, TUBGCP6, ZNF195, EFTUD2, UBR5, AEBP2, PIK3C2G, DUS3L, HDGFL2, ELF1, NFIC, YIPF3, HMGB1, PREP, BRAT1, ERCC5, MTCH1, NUP188, UBAP2L, H3C1, EIF5, AMY2B, AGFG2, LSM7, RXRB, RAB13, KDM3A, ACIN1, VPS8, USP25, AJUBA, TCEAL4, ERH, STAT6, SCO2, SNU13, CAT, SSH2, TRIM25, HEATR1, H1-5, GPS1, ZC3H4, DCTN1, NOP9, ITGB5, ANO1, RAB7B, ATXN2L, MON2, NCK1, UBE2Z, CUL4A, CCAR2, ANAPC2, KMT2C, KTN1, FBXW5, TIA1, GANAB, REPS1, ALKBH5, TUBB6, TRIP12, IRX5, DEF6, SEC22C, COXFA4L2, POLR1D, EIF2B5, ATG2B, SUPT5H, FBXW7, USP19, DUT, SRM, PCYOX1, SNTB1, CCDC3, TRPS1, MAPK1IP1L, D2HGDH, TRIM27, BTAF1, PRDM2, LRSAM1, LMAN2, TFE3, GABBR1, MAP2, EIF4G3, KAT2A, MED25, CDC16, PKP4, DMTF1, FHIP2B, DMWD, WDFY2, LRP5, TTC9C, CABIN1, FGFR1OP2, TBC1D3B, ANK3, SYNE1, MLLT1, OGT, FASTK, NARF, LAMB4, H3-3A, SEC61A1, NLRP10, GPATCH2L, IFNAR1, MED24, MAU2, ACVR1B, FBXL3, CUL9, UAP1L1, ZDHHC8, SLC25A25, CDC42EP4, ZNF655, ROBO1, MCM3, SF1, TMEM237, RUFY3, MORC4, CCAR1, ENTPD4, H3C10, MAPRE1, MCM4, COPS7B, H2AC7, UBXN4, CHMP5, H2AZ2, VPS28, MKRN1, NME2, FZD7, DST, TADA3, UACA, C11orf58, PTPN3, PRR12, ATF7IP, ZBED5, WWOX, R3HDM2, RARS1, TMA16, SH3PXD2A, FARP1, USP31, MAP4K5, CERS6, QTRT1, H2BC9, SLC25A36, STRN4, ERGIC2, BCLAF1, NR1H2, MYO10, FCGBP, SLTM, PTTG1IP, POLDIP3, UBE2G2, GALT, ORAI1, DDB1, NINJ1, TMEM127, MAX, EZH1, SF3B2, CDS2, PIK3R2, IVNS1ABP, BOD1, PPP2R3A, PFDN5, TOP1, PI4KB, SDR39U1, HNRNPAB, PIK3CB, ETV3, SAMD4B, PRPF6, RUFY2, FERMT1, PRKDC, MXI1, BTBD2, NDE1, FBXW4, TXNDC12, FYRD1, VPS36, TBCD, TFCP2L1, MLANA, E2F4, TRIM28, SLC38A1, MED28, MORC3, TMUB2, WDR75, PRPF39, BIVM, NME1, SEMA4C, LTA4H, CRK, ANKRD13D, TMEM245, BCL9L, MRE11, IDH3G, KANSL1, MOGS, RNF44, DDX46, BANF1, SLC47A2, USP47, RBBP6, MCC, LONRF1, DARS1, CNPY2, PON2, DLG1, ALDH5A1, MAML1, FBXL8, EXOC6B, PUF60, PARN, FAM193B, ABCC3, H4C3, CSTF3, SNRPC, SLC23A2, RBM17, MIPEP, SACK1C, PPIL4, SLC35H1, MLXIP, TMEM50A, MEGF6, BACC1, MAP3K8, ZFP64, ITGAV, ZCCHC7, COBLL1, SMARCB1, BCL6, USP15, BZW2, H4C1, IFNGR1, PARD3, CNOT2, HMGN3

Column: PHY2-13-e70571-s003.xlsx-B-Symbol
Genes (960): NSMF, INTS10, DDX56, NUP42, EIF5, AGAP9, PCM1, FBXW5, FGF11, TRAK1, ABCG1, OGT, FBXL8, UBE2I, AFMID, LDB1, MAPK1IP1L, WDFY2, ATF7, CEACAM19, HNRNPUL2, MED28, PRKCSH, TCERG1, KAT7, PAFAH1B2, KHDC4, RBM5, ZNF561, FAABTP, SULT1E1, ST3GAL6, FBXW7, PLK2, MYO10, TCEAL4, ARIH1, EZH1, MAPRE1, TRAPPC6B, WDR82, NEMF, KHSRP, MAP4K5, DLG5, KAT2A, POM121, BCLAF1, GRHPR, ADD1, EGFR, QRICH1, MKRN1, SACK1C, SNTB1, PURB, M6PR, PHPT1, GADD45GIP1, RNPS1, TOP1, CNOT1, TMEM179B, FHIP2B, GTF2I, ZZEF1, CGN, CGNL1, ACVR1B, KPNB1, CBFB, FARP1, TCF12, UBA2, KATNB1, TNFAIP8, MORC4, NINJ1, DLX3, ZDHHC8, RAB7B, MAN2A1, KLF10, MXI1, PHIP, MTCH1, UACA, RASAL2, BTAF1, CAV2, STX16, DCAF16, HAUS4, ANKRD13A, CNPY2, SF1, ADNP, EZH2, PCMTD2, MAPKBP1, ARID4A, PITPNB, SNF8, SLC49A4, MGST2, HMGB1, BUD23, ZNF655, PTMA, IGBP1, DHX15, DGCR8, D2HGDH, KDM1A, FERMT1, SMARCC2, CSTF3, SMPD1, AGA, PTN, SYNGR2, NME2, VPS8, EXT1, CIAO1, NME1, RBBP7, UBR5, PAXBP1, LMAN2, SLC25A36, DEF6, TANC1, PRKAA1, MON2, HIF1AN, MARCKS, KLHL18, ULK2, SUPT6H, CHMP2A, KDM6B, CGGBP1, PRPF40A, ERGIC2, ATF7IP, DROSHA, CAND1, KTN1, CLIP4, PRKX, THBD, MST1, UBTD1, RNF168, PKD1, FBXW4, CHURC1, PWWP3A, GPATCH2L, DDB1, SLC35H1, SEC63, BCL9L, YAP1, SPPL3, PARN, MLLT1, SETD5, NBDY, CES4A, MAST3, VPS45, DST, SMAD5, ATXN2L, IFT80, PTPN14, SETX, PPP2R3B, QTRT1, GPSM2, FXR1, PRRC1, ENAH, NDUFV3, RAB13, C11orf58, PLPP2, EFTUD2, RSL1D1, ATG4B, CHD4, TCEAL9, TPBG, PRRC2B, TET3, COXFA4L2, NARF, PHF10, CCDC57, SHF, PREP, DENND6A, CCDC3, MBD6, SLC16A6, OGA, RC3H1, EXOSC7, TELO2, CELF1, MYO19, EXOC4, FGFR2, MCM3AP, NSD3, NMRAL1, BLOC1S6, IFNGR1, PPP2R3A, MCM7, ERCC5, ESD, KMT2B, TRIM4, CALCOCO2, HNRNPH3, URI1, LAPTM4B, STRN3, NXF1, NEK9, ASH1L, UFC1, ATAD2B, CELSR2, OXA1L, CHKB, GOLGB1, BOC, SLC25A25, NCK1, SUN1, USP31, TAP1, RNF4, MAP3K1, PHC3, SNX1, ACSS1, ARHGEF37, SEMA5A, IVNS1ABP, CPNE1, SAMD4B, LPAR3, SMG1, STK25, PPP4R2, SRRM2, SEC61A1, NPHP3, ANAPC2, ANKLE2, DCTN1, BAP1, ILF3, VTI1A, MORF4L2, PLCD1, MEGF6, NFIC, ETV3, ACIN1, MAN2C1, ENGASE, CEBPZ, ACBD6, NRBP2, WWOX, SFT2D2, ARL17A, KAT6A, MLLT10, NONO, LUC7L2, CD46, IFI27L2, MLEC, SP3, CRK, KCTD11, TOP2A, NSD1, SMARCB1, PHGDH, SMARCA5, PMEL, TCEAL8, UBTF, PUF60, KCTD15, ARHGEF12, SET, CPSF6, WDR75, SLC38A10, SH2B1, SUPT5H, MOXD1, TRAF7, ZC3H14, LRP5, PRDM2, STAG1, PFKL, TADA3, RBM17, SF3B2, TRIM27, MAVS, AMY2B, RING1, DPP7, KMT2C, MIPEP, SLC7A1, CDK4, CD47, STX4, ZDHHC3, ITPR3, GNAI1, XPO1, HERC2, PLEKHG5, SHTN1, ACTR1B, R3HDM2, TAF7, PTK7, ARPP19, RNF185, SFI1, N4BP2L2, FYRD1, PRPF19, FCGBP, SSH2, RNPC3, CEBPG, TNKS, EIF2B5, AHR, TFE3, ZHX1, GAK, PLEKHF2, INO80B, DMWD, SENP6, PNPLA7, MLXIP, POLDIP3, USP19, AKAP11, PON2, AGFG2, PLXDC2, TP53, FBXW11, ZFP91, NISCH, RILPL1, MORC3, TRPM1, IDH3G, ATXN7L3B, CNOT8, ATP2B4, NUCLEOLIN, YEATS2, AFF1, PTPN3, COLGALT1, DAZAP1, ARID1B, TUBGCP6, CHMP5, WDTC1, NDUFS2, DCTD, STX7, RBM12, BPTF, LSM7, ARHGEF7, LTBR, FZD7, IMPDH2, MSL1, CAPRIN1, ATG2B, APEX1, PCSK6, UBP1, TRIM28, PGK1, HNRNPAB, EML3, UBAP2L, MED24, TMEM50A, PPAN, IL17RE, TAF15, IFNAR1, PRR13, SLC10A3, ELP2, EXOC6B, BCL2L2, TNRC6B, RBM28, TTC17, EML4, SIPA1L3, NOP53, GNA11, PPP6R2, TPP2, SPIN1, TMX1, HMGN3, ZCCHC7, SAT2, POLM, TMX4, ANKRD17, DYNC1H1, PBRM1, HNRNPF, INTS7, CABIN1, GATAD2B, PRP4K, OSBP, KDM3A, ANP32A, MBTPS1, ZNF638, VAMP2, CNIH1, HDGFL2, RALGPS2, VANGL2, GLI3, PTTG1IP, SLC35E2B, GBF1, PIGL, CHD2, TRIP12, ARL2BP, TBL1XR1, PLXNA1, ELF1, CCAR2, TIAL1, HDAC3, DDX42, ZBED5, HNRNPA3, BRD4, HLA-DQB2, PRPF39, LAMB1, TMUB2, UHRF2, EP300, SAFB2, ZNF586, MAX, BTG3, ITGA2, USP7, TRAPPC12, USP32, STT3A, MARK3, MOB3B, ATXN10, CCDC85B, UBE3C, PSMF1, MAP2, NUFIP2, TBC1D22A, RTL10, VPS26B, MFHAS1, GTPBP6, NEO1, GATAD2A, CDC123, DLG1, DDX21, ZSWIM8, PIP4K2B, TMA16, SYNE1, ABCC3, TP63, CYB561A3, ADGRF4, PAFAH1B1, FBXO45, STRN4, BRWD1, TM2D1, NOL3, FGD6, ATG12, PLPP1, MAP3K11, TBCB, BCL7C, DCAF5, AHCYL2, IQGAP1, VGLL4, HGSNAT, CHP2, SAFB, ZMIZ2, LONRF1, NLRX1, BAZ1B, EIF2B1, USP34, PPFIBP1, INTS1, FASTK, GGNBP2, EEF2K, UBA3, CCT7, LTF, DIDO1, ARHGAP35, COPS7B, FMO2, IRX5, CHMP3, GSS, PAN3, BRAT1, PIK3C2G, COL4A5, EIF4E2, ATF4, DUT, CDC16, MTA1, ZNF507, HNRNPD, HPS4, FAM135A, CDC42SE2, METTL3, POLR2H, VPS13B, LRP4, FAM204A, KMT2D, CASC3, ZMIZ1, ANKRD13D, TFAP2A, TTLL3, LRCH1, TUBB6, PDCD11, TRPS1, HELLS, SETD1B, PRDX6, SRSF7, RAB9A, RABEP2, GPS1, ARFGAP1, CPNE3, GANAB, SPG11, COL27A1, ZNF219, RAB21, UBR4, EHBP1, PAPSS1, UBE2Z, TRA2A, TFCP2L1, PRKDC, PFDN5, SMARCD2, CDCA7, AGO4, ZNF207, PDCD6, PSMG2, TXNDC12, NDE1, INTS3, BCL6, TET2, CLASRP, PHRF1, SAP18, MYOF, NR1H2, SCO2, C12orf75, DHPS, GOLGA7B, PRNP, BZW2, ANK3, PRRC2A, TMEM237, MCM4, RBBP6, PTPRZ1, TP73, CERS6, SMARCC1, SLC23A2, CCT5, DDX41, CHTOP, TRPM4, SNRPC, SLTM, E2F4, RASD1, AZIN1, CUL4A, FAM193B, PPP4R3A, FUBP1, POLR1D, USP25, PML, PNKP, DIAPH2, MAML1, UAP1L1, ARID5B, UBR2, MRE11, PMS2, EIF3G, ALKBH5, YTHDC1, PIGN, ZNF280D, GALT, MTFR1L, DOCK9, HEATR1, ESPN, DDX23, MTERF4, PPIL4, DNAJC8, MED13L, DCAF8, SYNE2, BIVM, CYP26B1, CDK12, SSBP3, SRM, SF3B3, ESYT2, ITGAV, ANAPC5, MOGS, TIA1, GPNMB, CPSF1, ARID1A, CCT3, DLG2, TRIM25, HNRNPDL, CDC42EP4, MED15, HUWE1, EIF4B, BIRC2, UQCC1, CLDND1, NPEPL1, NUDT3, MCM3, PRR12, LSM14A, CFLAR, MCC, ALDH5A1, NLRP10, APH1A, ROBO1, STAU2, TRIR, PNRC2, DDX6, PSPC1, SLC47A2, SMARCAD1, FBXO42, ANO1, SNRPD1, RAB14, UBA52, TOP2B, TMEM168, CBR4, WAC, VPS36, ZNF217, CENPB, MT1G, RBM26, ERH, EDC3, FKBP3, ALG13, ITGB5, GPRIN2, RXRB, RNF123, BOD1, NFIX, RHOT2, DDX46, FBXO44, VPS28, NME3, MAU2, PHETA1, PLPPR2, MIER1, LAMB4, MAPKAPK5, PRPF6, AKT2, LTA4H, XPO6, ZNF740, OGFRL1, SESN3, C1orf52, NUMB, PLEKHG3, AKAP1, TRAP1, PI4KB, APPL2, NOP9, TERF2IP, AGAP3, SMARCA4, PPP3R1, FAM89B, TMEM245, JAG2, DHX30, C21orf91, TTC9C, BNC2, TBC1D3B, ROCK1, TLCD3A, DNMT1, CYREN, ITPRID2, CAT, RNF44, IRX4, PDS5A, EPN2, BANF1, RUFY2, SEMA4C, MST1R, TNFRSF25, SAP30BP, INTS4, SEPTIN10, MUS81, TMEM214, DUS3L, FOXP4, KMT2E, ZNF394, ZFP64, ARL4A, ZDHHC16, ZNF800, PCNX2, UBXN4, YY1AP1, SNU13, EXOC3, CLN6, RTF2, SLC38A2, MGME1, SLC49A3, PRMT2, DENND4C, IRX3, TBC1D4, MACF1, ORAI1, GABBR1, CLASP2, POLR2B, ZFC3H1, ORMDL1, REPS1, PPP3CB, SCAF11, RBM14, NUP188, IRF3, KANSL1, BRD3, INTS11, METTL8, LRSAM1, AGO1, OSBPL8, SEC22C, STAT6, COMMD6, USP15, L3MBTL4, PABPC1L, SEMA4D, TMEM127, CCND2, FBXL3, ZNF195, MAPK8IP3, ATG16L2, UBE2E3, DDX39B, NCOR1, NFIL3, CUL9, BTBD2, GLYR1, SUPT16H, SH3PXD2A, ENTPD4, MLANA, MAP3K8, SCAPER, NOP58, ZMYM2, BTBD7, RUFY3, EIF4G3, PRPF8, SLC38A1, FZD6, FBF1, MED25, MATR3, NBR1, CIZ1, ELF2, PKP4, KCTD17, RBM25, COBLL1, RMDN1, ITGB1BP1, COL7A1, ZGPAT, ZNF451, CYP3A5, TMEM43, MAN2B1, NSUN4, PCYOX1, YTHDF2, CHD9, AJUBA, LSM8, CENPP, KXD1, PLXNB1, PARD3, YIPF3, CCAR1, IK, WBP1L, GDI2, SAMD1, AEBP2, SDR39U1, CDS2, ERP29, CBX5, RASA2, AGGF1, PPP1R15B, FNBP4, BRD2, BTBD3, BBOX1, CCT8, TNPO2, UBE2G2, CSE1L, GCN1, STK11, PIK3CB, TBCD, HCFC1, BACC1, PLCG1, SNAI2, ZC3H4, DMTF1, PIK3R2, RIC3, MEAF6, SOX4, RUVBL2, FGFR1OP2, WDR11, SRSF4, CNOT2, CUTA, AXIN2, MXD4, MAML3, USP47, PIDD1, XRN2, SMARCA2, ZNF428, EIF3D

Column: PHY2-13-e70571-s003.xlsx-D-Unnamed_0; PHY2-13-e70571-s003.xlsx-D-ID; PHY2-13-e70571-s003.xlsx-D-Symbol
Genes (267): PIM3, EIF2AK3, AREG, PLXNB2, OAS1, TACC2, PI3, GSTP1, FUT3, BZW1, TCN1, CAPN1, PTPRU, AGR2, GNE, EFHD2, INAVA, SDC4, RARRES1, FUT2, ADH7, GNA15, ELL2, PRDX5, TRIP6, TMOD3, BHLHE40, VSIR, TRNP1, KRT24, CEACAM5, MUC4, FLOT2, TMC5, S100A16, DUOX2, DOC2B, BICDL1, MIDN, NIBAN2, SPRR2A, ID1, DGKA, HS3ST1, CCNYL1, TMPRSS11A, JPT1, AGRN, TMPRSS4, LGALS3BP, CLDN4, BAG1, YWHAQ, PAX6, IL1RN, MPP7, ITGA3, VPS37B, MUC21, NR4A2, CAPNS1, ELF3, CEACAM1, MEIS1, CLMB, S100A9, C19orf33, TAX1BP3, FUT1, EZR, TP53I11, RNF145, DTX2, LMO4, ENO1, NUAK2, NXN, MUC20, NHERF1, BICDL2, TMPRSS11B, FOXA1, GALNT12, AKR1C2, SLPI, KYNU, ZNF185, LMO7, BCL3, SERPINB11, EPHA2, MLPH, ADGRF1, CHMP1B, ATP13A4, NBEAL2, SACK1A, CIB1, MSMB, AQP3, MPZL2, VWA1, ALS2CL, LRRC4, FAM3D, B4GALT5, TJP3, MDFI, GCNT3, GALNT1, DNAJB1, KRT16, ARPC2, F3, RASSF10, PRSS22, CXCL8, TMBIM1, SEMA4B, ZC3H12A, KRT18, SLC6A14, TP53INP2, TMPRSS11D, UPK1B, SYT8, SSH3, KRT13, ETS2, SQOR, DBNL, PSCA, LAMC2, EPB41L1, KRT4, AQP5, GPR153, GIPC1, ST14, SEMA3F, CAPN2, CAPN14, LY6D, TSPAN1, LRCH4, KRT8, IGFBP2, ETHE1, ARHGEF4, CLIC1, EPPK1, PLAT, ALDH3A1, SCAMP2, AKR1A1, CD55, FAM3B, PRSS3, RHCG, ARL4D, RIPK4, CAPG, SLC35C1, CLDN7, CRNN, DUOXA1, UPP1, ANXA1, SBNO2, LAMB3, ASPH, IER3, CXCL17, SLK, ARG2, PTGES, HSBP1, TP53I3, PRSS27, S100P, CNKSR1, A4GALT, CD9, IGFBP3, LCN2, ARHGEF16, WFDC2, SIRT7, ODC1, PER2, ANXA2, TGM1, TTC22, S100A6, ZNF326, CTNND1, TRAF4, CAPN5, SAT1, TXN, MX1, HK1, DSG3, TTC9, PROM2, MXD1, VPS9D1, MAPK10, PPP1CA, GPCPD1, GOLM1, MAL, S100A2, MALL, UNC93B1, KLK12, S100A8, SERPINB1, S100A11, ALDH1A3, FUT6, VEGFA, CAPN13, SLC37A1, HACL2, SPINK7, RDH10, SGK1, LPCAT4, RAC1, HBEGF, CDC42EP5, P4HB, ST3GAL4, NT5C2, SLC34A2, ZFP36, MYD88, P2RY2, DSC2, SLC12A6, S100A10, TNS4, OTUB1, LYPD2, WNT7B, GALNT5, ACTN4, RARG, HAS3, GFUS, GPRC5A, SPRR3, OTX1, TNFRSF21, GRN, GLUL, SERPINB13, TGM2, SLC6A9, GSR, PLAAT4, PTPN13, CCDC88B, RHOV, RHOD, TRIP10

Column: PHY2-13-e70571-s003.xlsx-C-Unnamed_0; PHY2-13-e70571-s003.xlsx-C-ID
Genes (369): PRKCI, LCE1D, GPLD1, DNM2, PYCARD, LYPD5, KRT1, LAD1, GJB6, ZFP36L2, MAP1LC3A, PTGS1, KLK10, PTGER3, GRHL3, CRABP2, RNF39, MYC, CDC42BPG, ANXA9, GAN, SLURP2, FGFR3, SH3BGRL3, KRT77, CSTA, ATP12A, CAMK1D, LIPK, CSNK2A2, FGF22, RELCH, MINK1, LCE3D, ZBTB7C, SBSN, AADACL2, IER2, ACP3, MAP7D1, CBLC, CARD18, C6orf132, DEGS1, ATOX1, COXFA4L3, MACROH2A1, SPRR5, CALML5, PDLIM2, ULK3, EXPH5, LCE1C, SLC44A1, TUBA4A, PYDC1, SMOX, TIAM1, CSK, GJA1, SLC39A6, FHIP1A, TUT7, IMPA2, HDGF, SPRR2D, DAPL1, SPINK5, IVL, LIPN, NDEL1, ZNF385A, RCC2, TMEM123, WNK1, TIPE3, CSNK2B, ACAP3, KLF6, GLTP, PGM2, CLCA2, KCTD1, MT1X, SLC37A2, LCE3E, CRCT1, CASP14, ERBB2, FAM110A, LRATD1, SLC2A1, DMKN, KLF4, ARHGAP40, CEP170B, KRT10, HECA, POF1B, DLGAP4, CMTM6, SLC5A1, EPHA1, SACK1G, EIF4G2, LCE2C, IRF6, PPP1R15A, SLC61A1, ABCD3, SERPINB12, SPRR2G, FLG, PPL, TREX2, FAM110C, MAL2, EPHX3, ESYT3, TPRG1, KLK13, GDA, PNPLA1, AVPI1, CDSN, LCE2A, CLIC3, SNX21, RAB11A, SPINT1, AMOTL1, SDR9C7, C1orf21, LCE1B, MYH14, CARD14, PKP3, ANO9, GSDMC, CBR1, DSC1, RAPGEFL1, SPTSSB, CCDC120, RAB10, THEM5, SERPINA12, PERP, SACK1B, ARHGEF10L, WNT4, INSYN1, ABLIM1, PAQR7, MAP3K6, LAMTOR4, IDE, TMEM86A, BCL11A, RAB25, TMPRSS13, DAAM1, PTBP3, CUL3, PLCH2, POU2F3, CA12, NRDC, MICALL1, FOXN3, CPM, LCE6A, EIF4H, ERBB3, DSG1, FAM43A, LIPM, S100A7, BPIFC, EPHB3, ATP11B, KRT23, PLEKHN1, TUFT1, NIPAL1, FAM162A, EVPL, SCNN1B, CYSRT1, ALOXE3, KLK9, BMP7, CLEC2B, HAL, ANKRD35, FOSB, ATP6V1C2, CKAP4, ARHGAP32, EPHB6, KLK11, ABCA12, HOPX, CLCN3, EPS8L1, PGLYRP3, DUSP14, METRNL, TUBB2A, MFAP3L, HR, AP1G2, ZNF598, SERPINB3, BNIPL, EGLN3, TACSTD2, KPRP, AHNAK2, ELOVL7, PDZK1IP1, IGFL3, IL20RB, ECM1, MAPKAPK3, NCCRP1, DYNLL1, TOB2, FLG2, KRT5, TYRP1, JUP, DBI, HPGD, SLC11A2, CA2, GPC1, KRT14, BLMH, FCHSD1, SPRR1B, KRTDAP, KRT80, APCDD1, GATA3, ATP2C2, TMEM154, ZDHHC20, TNFRSF19, LYPD3, NIPAL2, KRT6B, CAPNS2, PIM1, NECTIN4, AZGP1, GSTA4, SGPP2, ATF3, ACVR2A, LCE2B, COL17A1, EHF, PPP2R2C, RXRA, CDC42EP1, RAB3D, NECTIN1, SLC16A10, KRT2, LCE1A, KLK1, CTSH, EIF6, ANO8, PMAIP1, WFDC5, EPS8L2, HDAC5, GTF2F2, SERPINB2, CLEC2A, GM2A, CAMSAP3, FRMD6, PLA2G4F, DLX5, RNF227, RHBDL2, LGALSL, CDHR1, CD44, SERBP1, CCL27, DUSP7, STARD5, RAB11FIP1, KPLCE, SERPINB5, IL36RN, ALOX12B, CACNB4, DSC3, PARD6G, SLURP1, SERPINB8, RALBP1, SCEL, RNF225, HSPB1, LPIN3, GNB4, CTSD, WFDC12, SH3RF2, SCRIB, KRT78, PDCD4, TSPO, SEMA4A, LCE5A, PSORS1C2, KCNK6, NFE2L2, TGM3, ASAP3, C5orf46, NFKBIA, IL22RA1, PLS3, DUSP2, ZBTB7A, S100A14, QPCT, CENPT, POU3F1, IFITM10, DSP, BICD2, IL36G, PKP1, CNOT12, ASPRV1, CNFN, TTC39A, KLF5, GNAI3, CTSA, EREG, UGCG, ELMOD1, CHIC2, GGH, SOSTDC1, LDAF1, GJB2, PLP2, SH3GLB2, GP1BB, KLK7, KRT15, BSPRY, IFFO2, KDM5B, ABI1, LTB4R, PGLYRP4, RDH13, SERPINB7

Column: PHY2-13-e70571-s003.xlsx-C-Symbol
Genes (366): GDA, DSG1, IDE, HSPB1, RNF225, BPIFC, EGLN3, TUFT1, TUBB2A, CDC42EP1, EIF4G2, SERPINB8, PNPLA1, ANXA9, ERBB3, SH3BGRL3, MICALL1, LIPK, DSP, CCL27, LDAF1, BMP7, ZNF598, IL36RN, CSNK2A2, TACSTD2, WFDC12, SDR9C7, GJA1, METRNL, ELOVL7, EHF, KLK9, LIPN, SPINK5, CLCA2, WNK1, INSYN1, PIM1, SLC5A1, KLK10, SCRIB, GNB4, RXRA, PGLYRP3, GPC1, C1orf21, LCE2C, AADACL2, CENPT, DSC3, PYCARD, NIPAL1, EXPH5, PRKCI, KRT5, HAL, RCC2, IER2, THEM5, DAPL1, ZNF385A, HDGF, CAPNS2, SERPINA12, DBI, FAM110A, ANKRD35, GGH, KLF5, EPS8L2, PPP1R15A, CTSH, EIF6, COXFA4L3, TGM3, KRT15, DLX5, SERPINB2, SCEL, LYPD3, GPLD1, PLCH2, CAMSAP3, QPCT, RNF39, ATOX1, ACVR2A, S100A14, SLURP1, ARHGEF10L, ASAP3, CBLC, SOSTDC1, CTSD, KLK1, ATF3, CSTA, SMOX, LAMTOR4, RAB3D, SPRR2G, ARHGAP32, IRF6, FHIP1A, ABLIM1, EPHB3, FOSB, PPP2R2C, PLA2G4F, LCE1C, CASP14, PMAIP1, AHNAK2, ACP3, CSNK2B, WNT4, PDZK1IP1, NRDC, TMEM154, KRT10, FRMD6, IGFL3, MAP3K6, ZBTB7A, FLG, CNFN, CARD18, TSPO, KRTDAP, LAD1, CNOT12, CTSA, SLC61A1, NECTIN4, RALBP1, TPRG1, CHIC2, SACK1B, ZBTB7C, SERPINB12, GNAI3, CDHR1, SPRR2D, KRT14, BNIPL, IL20RB, KLK7, AMOTL1, ANO8, PAQR7, FCHSD1, TTC39A, CRCT1, LCE5A, LCE2B, DNM2, ERBB2, ABCA12, GSDMC, ELMOD1, RAB25, CPM, KLK11, HR, TMPRSS13, STARD5, PYDC1, SLC11A2, AZGP1, CLEC2B, DUSP2, BCL11A, HECA, CA12, EIF4H, RNF227, SLC16A10, HDAC5, LYPD5, CDSN, FLG2, KCTD1, NCCRP1, C5orf46, DUSP14, SEMA4A, CMTM6, PTGS1, CRABP2, SERPINB7, LCE2A, PTGER3, PPL, MFAP3L, SPINT1, NIPAL2, HPGD, FGFR3, IL22RA1, KPRP, ATP11B, ECM1, FGF22, HOPX, PLEKHN1, EVPL, RAB10, FAM162A, MINK1, CALML5, GJB2, KRT2, EPHX3, IMPA2, DYNLL1, CKAP4, KRT1, S100A7, PGM2, SH3GLB2, KRT80, TREX2, KLF6, CSK, CD44, MYH14, GTF2F2, WFDC5, DUSP7, MAP1LC3A, PKP3, LIPM, SNX21, NFKBIA, DAAM1, ACAP3, SCNN1B, EPS8L1, GAN, DLGAP4, GJB6, CYSRT1, SPRR1B, KRT77, ASPRV1, CAMK1D, RDH13, KLK13, PSORS1C2, EPHA1, SLC37A2, TMEM86A, ANO9, GRHL3, CLEC2A, SH3RF2, SACK1G, SPTSSB, CACNB4, TNFRSF19, IL36G, TIAM1, LCE1B, SLC2A1, IFITM10, POU3F1, LGALSL, ATP2C2, KRT78, ABI1, CUL3, EREG, DMKN, MAP7D1, NFE2L2, SERPINB3, RELCH, ESYT3, SERPINB5, GATA3, CEP170B, NECTIN1, MT1X, PDCD4, AVPI1, LCE6A, PDLIM2, LTB4R, TOB2, PKP1, CLCN3, MAL2, TYRP1, ZFP36L2, PTBP3, TIPE3, JUP, AP1G2, BSPRY, SLC44A1, ARHGAP40, GM2A, SLC39A6, PARD6G, CBR1, LCE3D, C6orf132, TMEM123, PERP, SERBP1, LPIN3, RHBDL2, ATP12A, BLMH, KRT23, POF1B, ATP6V1C2, EPHB6, TUBA4A, IVL, ALOX12B, FAM43A, GP1BB, RAB11FIP1, MYC, TUT7, SGPP2, PGLYRP4, RAB11A, GSTA4, LCE3E, FOXN3, SLURP2, LRATD1, CCDC120, COL17A1, DEGS1, MAPKAPK3, NDEL1, LCE1A, IFFO2, POU2F3, CDC42BPG, KPLCE, KCNK6, CA2, APCDD1, PLS3, CARD14, ZDHHC20, ALOXE3, GLTP, FAM110C, ABCD3, SBSN, DSC1, KLF4, RAPGEFL1, KRT6B, PLP2, CLIC3, KDM5B, UGCG, BICD2, LCE1D

Column: PHY2-13-e70571-s003.xlsx-E-Unnamed_0; PHY2-13-e70571-s003.xlsx-E-ID
Genes (41): GSTK1, ALOX5, PGGHG, STK17B, SNRNP70, LIMD2, ITGAX, ARRDC3, ITM2C, CXCR4, IFI30, HNRNPA0, USP22, PDIA6, CTBP1, CCNL2, SLFN5, H1-4, PLAUR, PIGR, SND1, SF3B1, IFNGR2, RSRP1, GRK2, GRINA, EPSTI1, CREBZF, SIVA1, PNISR, TCF25, SKAP1, BTG2, HP1BP3, CNN2, DOCK8, H1-10, LPCAT1, HNRNPH1, PPP1R12C, TAPBP

Column: PHY2-13-e70571-s003.xlsx-E-Symbol
Genes (39): SIVA1, ALOX5, HP1BP3, TAPBP, IFNGR2, SLFN5, EPSTI1, PGGHG, CTBP1, LIMD2, SKAP1, LPCAT1, CNN2, SF3B1, SNRNP70, STK17B, USP22, HNRNPA0, ITGAX, SND1, CREBZF, GSTK1, PNISR, RSRP1, CCNL2, IFI30, PDIA6, CXCR4, ARRDC3, ITM2C, HNRNPH1, PIGR, PPP1R12C, GRK2, GRINA, DOCK8, TCF25, PLAUR, BTG2

Column: PHY2-13-e70571-s003.xlsx-F-Unnamed_0; PHY2-13-e70571-s003.xlsx-F-ID
Genes (136): HLA-DQA1, AKNA, ZBP1, UBE2J1, NAIP, POU2AF1, SLC17A9, SYVN1, DELE1, UBA7, RGS1, PMEPA1, GREM1, LYZ, SRPRA, KDELR2, SDF4, WDR6, CD53, JAK3, HMCN1, XBP1, PDK1, WDFY4, TENT5C, SCARF1, CYTIP, GMFG, CNPY3, TNS3, P2RX1, CYBC1, HSP90B1, COTL1, ARHGAP45, VOPP1, PTPRC, IRF4, TP53INP1, SFMBT2, APBB2, CYBA, BST2, SIGIRR, CHST15, LENG8, SLAMF7, CXCL13, IKZF1, OS9, CD79A, CCL19, DOCK2, SHANK3, ARAP1, PGF, SST, SSR4, PRKAR2B, RNF213, SEL1L, SNRK, ALDH1L2, THEMIS2, PIM2, FUT8, IL10RA, ZRANB2, ST6GAL1, FCRL5, PHF1, ARHGAP4, SDF2L1, ATP2A3, HERPUD1, ARMCX3, AARS1, SPCS3, TGFB1, SEC24D, TAGAP, KLHL6, CSGALNACT2, PRDX4, THBS1, CD27, HSPA5, MLKL, WNT5A, FMNL1, SERPINB9, RILPL2, TXNDC11, TNC, CSF2RB, ARHGAP9, KLHL5, ARGLU1, CRABP1, MMP1, MCAM, ERN1, ITGB2, GUCY1A1, NCF4, MASP1, RUNX1, HLA-F, FKBP11, TNPO1, IFNAR2, UTRN, SMCHD1, TXNDC5, ARHGEF2, SLC39A7, JCHAIN, COL18A1, CLPTM1L, GRAMD1A, MZB1, SAR1A, ADAM19, CD37, HCLS1, CIITA, TMEM263, CCDC50, ADGRE5, PLEKHG2, FNDC3B, RAC2, AHRR, DERL3, ETS1, TRAM1

Column: PHY2-13-e70571-s003.xlsx-F-Symbol
Genes (134): PDK1, ERN1, HLA-F, SDF2L1, SAR1A, UBA7, ALDH1L2, ATP2A3, HSPA5, CRABP1, ARHGAP9, MCAM, SLC17A9, SIGIRR, KLHL6, TXNDC5, WDFY4, GRAMD1A, WDR6, RILPL2, ARHGEF2, ARAP1, FCRL5, COTL1, DOCK2, MZB1, NCF4, CYBA, PTPRC, TP53INP1, SST, ADAM19, CD37, ZBP1, CLPTM1L, ARMCX3, SNRK, WNT5A, RGS1, PRKAR2B, OS9, SSR4, UTRN, TXNDC11, CSGALNACT2, CD79A, IKZF1, PIM2, SLAMF7, XBP1, UBE2J1, FUT8, TNS3, CSF2RB, CYTIP, BST2, ITGB2, IL10RA, TMEM263, POU2AF1, MLKL, TENT5C, MMP1, THBS1, THEMIS2, SDF4, IRF4, CYBC1, IFNAR2, SCARF1, CNPY3, GMFG, LENG8, P2RX1, TNPO1, JAK3, LYZ, DERL3, FMNL1, CCDC50, PRDX4, ST6GAL1, JCHAIN, CHST15, MASP1, NAIP, HCLS1, HMCN1, ZRANB2, CD53, HLA-DQA1, GUCY1A1, CCL19, RUNX1, PHF1, SFMBT2, CIITA, PMEPA1, AKNA, VOPP1, ARGLU1, DELE1, TAGAP, RAC2, TNC, FNDC3B, RNF213, TGFB1, SLC39A7, COL18A1, GREM1, ETS1, PGF, KDELR2, PLEKHG2, SPCS3, SRPRA, SMCHD1, CXCL13, SEL1L, AHRR, FKBP11, SEC24D, SERPINB9, ARHGAP4, APBB2, SHANK3, CD27, HERPUD1, HSP90B1, KLHL5, ADGRE5, SYVN1, TRAM1
